Paper: PMC9718227
Gene lists read by software from the paper's tables and supplementary files (Rummagene). Names were converted to human gene symbols, whatever the organism studied; row order is not kept.

Column: mmc1.xlsx-Table_S1_A-Supplementary_Table_S1_A_Significantly_downregulated_genes_upon
Caption: Multimedia component 1
Genes (34): GCNT4 HELZ2 RSAD2 NCOA7 OAS3 CMPK2 MX2 SP110 IFI6 HERC6 USP18 LAG3 KIF5C RNF213 IRF7 IFI44L OAS2 CCDC194 KIAA0040 RGS16 RASGEF1B MX1 TNFSF10 PLEKHA4 EIF2AK2 KCND3 BST2 OASL GABRA4 IFIT1 IFIT2 SAMD9 IL22RA1 ZBP1

Column: mmc1.xlsx-Table_S2_A-Supplementary_Table_S2_A_Significantly_downregulated_genes_upon_3_isomiR_transfection
Caption: Multimedia component 1
Genes (77): PARM1 ADAMTSL3 USP18 IFI27 HERC6 AKR1C1 CHIC2 THEMIS2 SAMD11 RET SSTR2 KIF5C ADAMTS4 IFI35 IFIT1 BST2 DHX58 OAS1 MX1 CD82 CD40 GRIP2 IFI6 OAS3 APOBEC3G PLEKHA4 ARHGAP27 KIAA0040 SLC15A3 CYP24A1 TREX1 IL22RA1 LAG3 IFITM1 PDE4B GABRA4 IRF7 GMPR HELZ2 IFIT2 PRG4 CDON PPM1K RSAD2 ZBP1 S1PR2 HERC5 ISG15 ENTPD3 MYD88 LGALS3BP REC8 MX2 RNF213 CNP RHBDL3 SLC38A5 SECTM1 IFIH1 TRIM14 NDP CMPK2 PRKCD OAS2 TNFSF10 SP110 APOBEC3F SAMD9 ISG20 IFIT3 RGS16 IFI44 CCDC194 OASL TMEM229B RIGI IL21R

Column: mmc1.xlsx-Table_S2_B-Supplementary_Table_S2_B_Significantly_upregulated_genes_upon_3_isomiR_transfection
Caption: Multimedia component 1
Genes (10): LIPM FZD6 MEST AJUBA LRRN1 VLDLR STEAP4 ZBED3 PAK3 SLC16A10

Column: mmc1.xlsx-Table_S3_A-Supplementary_Table_S3_A_Significantly_downregulated_genes_upon_5_isomiR_transfection
Caption: Multimedia component 1
Genes (441): IFI27 CD38 HLA-A TRIM46 AIDA SLC9A9 TRIM25 GCNT4 WARS1 ELMO2 HLA-DPB1 MAP1LC3A CEACAM1 CMTR1 NINJ2 LBH OLFML1 ACSS1 CHI3L2 BST2 CMPK2 ZC3H12D SAMD11 TBX4 BANK1 PNPT1 SSTR2 STBD1 IFI6 SLC38A5 PPM1K PIK3AP1 XRN1 RBM43 CXCL16 TMOD1 ADAMTS4 TNFSF10 APOBEC3F RIPK3 SPX NIM1K EPSTI1 ZBP1 SEC16B STAT2 AHCYL2 SFMBT2 DDO PARM1 CALHM5 TBX19 PSD4 CA12 REC8 SOCS3 APOBEC3G TC2N DRAXIN SMAD9 LAG3 PPFIBP2 PKP1 DDX60L GIMAP2 PDE4B BTC C5AR2 UBA7 CEMIP ARL9 RHBDL2 RGS16 ST6GALNAC2 AP5B1 RHBDL3 CTSK LGALS3BP HHIPL2 EIF2AK2 IFIT2 PATL2 HSD3B7 CMYA5 ISLR FMOD ERFE TYMP DMKN FXYD6 C1RL FERMT1 MR1 FGF13 CD300E SFRP4 GRIP2 CD68 SECTM1 IRF7 N4BP1 GMPR ABCA13 LGI4 TSPAN2 CAPN3 PRDM6 TRIM38 GJD3 GSDMD TRIM56 STARD9 TLR2 STAT5A PHACTR1 SNX10 CDON PSMB9 SCARA5 CFI TNFRSF14 APOL6 JAK3 RASSF4 GBP4 RIGI ZFYVE26 MX1 SERPINB9 PABIR3 CYP24A1 ANKRD45 ISG20 OAS1 HELZ2 MEFV ANGPTL1 KIF5C IFI44L TMEM171 ALPK1 DHRS3 IFITM1 PARP14 PRRG4 SLC44A3 S1PR2 AKR1C1 CTSS MLKL NDP C11orf52 TRIM34 SP100 NCAM2 AGBL2 MMP12 MNMIP1 N4BP2L1 HAPLN3 GABRA4 LRRTM2 H2BC5 EDARADD NLRC5 H1-0 UBE2L6 ACAN C4orf33 MSI2 PCDH17 CXCL12 NKX3-1 L3MBTL4 DPYD TCN2 RIMBP2 STARD4 NEBL ADAR FXYD6-FXYD2 HLA-DMA RASD1 MPZL2 HLA-DRB1 SFT2D2 WBP1L IFNG CYSLTR2 FUT4 PDZD2 AZIN2 APOL3 CD274 GAL3ST4 RIPOR2 RTP4 KIAA1755 HK2 NT5C3A TRIM21 ZDHHC17 CCN3 HERC6 CARD6 RIPOR3 FABP3 NDRG1 TTLL3 ATP9A TAP1 HSD11B1 ADD3 ABCA1 ALDH1A3 BCL2L11 SLC22A2 ZNF154 HLA-DQA1 DENND3 TLR1 CXCL10 GLRX CXCL11 PCLO IL12RB1 IFI35 ITIH4 CCDC194 SAMD9L SLC7A8 LHFPL1 CRYZL2P-SEC16B AK1 IL22RA1 MX2 CDH23 CYP11A1 OASL TDRD7 TRIM14 IFIH1 KREMEN1 F5 PSME2 RASGEF1B KCNN4 OAS3 IFITM2 TRAFD1 MAOB BATF2 AIM2 PLAAT2 ITGB8 UNC93B1 PARP9 LHFPL2 HLA-F DYNLT1 SNED1 PML IFIT1 TRAPPC3L CP TRIM22 IFIT5 APBA1 HLA-DOB FBXO6 ADAMTSL3 XAF1 GARIN1A DTNA KCTD14 MTMR11 LBP RARRES1 GBP6 TRIM5 CHI3L1 CNP ACTN2 RET ANG IFI30 NOD2 DTX3L KIAA0040 NBL1 SPON1 SAMD9 LAP3 TNFRSF1B HLA-E HERC5 GBP1 VAMP5 LIPC PINLYP PLAAT4 POPDC1 TNFSF13B PYCARD RASGRP3 PRELP ZNFX1 ECE1 GSTM5 HLA-DPA1 SLC43A2 CASP1 CCN6 GOLM1 MOB3C APOL1 TXNIP SP110 CYP27C1 IFIT3 BIRC3 CDC50B ACOT11 ACSL5 ABCC6 IL18BP ISG15 CASP10 MCOLN2 PLEKHH1 TMEM140 HEXD PTGES RSAD2 THEMIS2 ARHGAP12 CDK18 PRKCD ROR2 NCOA7 USP18 FCER1G ENTPD3 ANK2 PHF11 CR1L CCN5 ADAP1 SERPING1 IRF2 DEPP1 RUBCNL NTN1 SLC1A2 SLC6A2 EIF4E3 CYP27A1 PLEKHA4 RSPH9 IFI16 IFI44 PLSCR1 TRIM69 ZMYND15 F11R CDO1 CCL28 JCHAIN HLA-B STC1 ITK SLC16A4 CRYAB MMP1 RNF213 C2 STON2 TRIM6-TRIM34 HLA-DQB1 FRMD3 IGFBP5 RILP FBXO2 CIMAP1B IDO1 PSMB8 STAP2 MAOA IL12A TMEM229B SAMHD1 RNF114 CYP2J2 TLCD2 CD40 ETV7 FGF11 SLC15A3 ID2 TLR3 PFKFB3 FYB1 FAM20A PMCH HLA-DRB5 FGF10 ACKR4 NUGGC APCDD1L MROH7 RNF19B UBD DHX58 DGLUCY GAP43 OAS2 HORMAD1 KCNA1 BEGAIN COXFA4L2 GBP7 PRG4 SLC2A5 IRF1 RNASE4 ERICH3 APOBEC3D PARP12 DDX60 SHFL WDFY1 GBP5 APOL2 PGF ADAMTSL4 PLA2G2A CCRL2 MYD88 C1R IL7 LY6E

Column: mmc1.xlsx-Table_S3_B-Supplementary_Table_S3_B_Significantly_upregulated_genes_upon_5_isomiR_transfection
Caption: Multimedia component 1
Genes (67): ULBP2 PRR5L ROR1 BFSP1 CLN8 MPP4 TNFRSF10D NETO2 AKR1B10 LETM2 RCAN2 SLC16A9 MEST NQO1 ZBED3 NTN4 GAS6 PTX3 DNAJC12 MEX3B F2R STK32B CSF2 SNCA ITGA3 KLRC2 TMEM253 EPHB2 NTM ITGA11 AR PTPRQ AJUBA PAK3 CENPV LBR SLC9A7 FZD6 MMP16 FUT1 GLP2R IGFBP2 NRG1 CDH2 NALCN KCTD16 TFPI SLCO2B1 MARCHF4 TMSB15A KCNK2 EVA1A ME1 SOX11 AFF3 ITGBL1 FAM171B MAMDC2 TRPM3 GADD45A CLDN1 EVI2B CORO2B NAV3 RECK RGS5 GDF15

Column: mmc1.xlsx-Table_S4-Supplementary_Table_S4_Shared_regulated_genes_between_the_three_miRNAs
Caption: Multimedia component 1
Genes (33): IRF7 LAG3 MX1 SAMD9 RASGEF1B MX2 IL22RA1 RNF213 KIF5C HELZ2 RSAD2 OAS2 BST2 EIF2AK2 CMPK2 TNFSF10 IFIT1 CCDC194 USP18 ZBP1 IFIT2 IFI44L NCOA7 SP110 GABRA4 IFI6 HERC6 OAS3 RGS16 PLEKHA4 KIAA0040 GCNT4 OASL

Column: mmc1.xlsx-Table_S4-Unnamed_2; mmc1.xlsx-Table_S4-Unnamed_8
Caption: Multimedia component 1
Genes (28): BST2 OAS2 OAS3 HELZ2 ZBP1 SP110 HERC6 OASL RGS16 KIAA0040 CCDC194 MX2 SAMD9 IFIT1 IRF7 LAG3 IL22RA1 USP18 KIF5C IFI6 MX1 RSAD2 PLEKHA4 CMPK2 IFIT2 GABRA4 TNFSF10 RNF213

Column: mmc1.xlsx-Table_S4-Unnamed_13
Caption: Multimedia component 1
Genes (72): ZBP1 GRIP2 SSTR2 CD40 GMPR ADAMTSL3 IFIH1 KIF5C NDP BST2 REC8 IL22RA1 THEMIS2 ENTPD3 IFIT1 MX1 HELZ2 PDE4B HERC5 RGS16 LGALS3BP SAMD9 USP18 TNFSF10 MYD88 SECTM1 OASL IFITM1 OAS1 DHX58 APOBEC3F CYP24A1 KIAA0040 SAMD11 ISG20 HERC6 CNP CMPK2 APOBEC3G AKR1C1 RSAD2 SP110 TRIM14 PRKCD LAG3 PLEKHA4 IFIT2 ISG15 TMEM229B IFI35 RIGI IFIT3 PARM1 IFI44 GABRA4 OAS2 S1PR2 OAS3 RHBDL3 IFI27 CDON MX2 CCDC194 SLC15A3 ADAMTS4 PRG4 IFI6 SLC38A5 RET RNF213 PPM1K IRF7

Column: mmc1.xlsx-Table_S5-Supplementary_Table_S5_MiRDB_predicted_common_targets_between
Caption: Multimedia component 1
Genes (100): DGKD HMGXB4 TEAD1 ULK4 HBP1 PHF13 ATXN1L POSTN FAM199X CAMK1D TLE4 KCTD20 JRK ST8SIA1 MMP24 CMTM4 NEURL1B ADAM17 HDAC4 KCTD6 ADGRG5 RC3H1 AFF1 EZH1 NR1D2 EPHB2 ABHD5 UBE2G2 ARIH1 KCNK17 GPATCH2L SLCO4A1 ADAM10 ZNF618 MAPK1 SOBP RRAS2 CASD1 KCNE4 CCNJ CBL GRHL2 ETNK1 SNAP25 SCP2 MARK3 NOVA1 KHDRBS2 HGF LOXL2 P2RY2 BACE1 SYNC LHFPL2 BSN PDPK1 NDST1 DNAJA1 SIRT1 SMARCC2 MVB12B PYGB SLC10A4 EIF5A2 MYLK4 RAB21 ZNF146 PTCH1 DENR DELE1 GSTM3 PAX7 NGRN ABL1 SNRNP27 MAN2A1 FGF9 USP34 FBXO33 HAPLN4 SAMD8 SPPL3 HSF2 PEAK1 MBP SCLT1 ENTPD4 CCDC179 ZMAT3 ZC3H6 BAHD1 VKORC1L1 GNRHR RNF44 KIF1B ERVH48-1 C20orf96 MAP2K6 DOCK9 ADAMTS6

Column: mmc1.xlsx-Table_S6-Supplementary_Table_S6_Predicted_and_downregulated_by_5_isomiR
Caption: Multimedia component 1
Genes (27): CA12 N4BP1 ZDHHC17 NCOA7 S1PR2 RNASE4 CCN3 C1RL FAM20A NTN1 ADD3 PKP1 ECE1 KREMEN1 HERC6 SP100 RSAD2 HELZ2 LHFPL2 FMOD ABCA1 TNFRSF14 DTNA IRF2 ATP9A ZFYVE26 ARHGAP12

Column: mmc1.xlsx-Table_S9-Unnamed_1
Caption: Multimedia component 1
Genes (12): IRF6 KLF5 TF KLF7 ZNF354C IRF2 IRF1 HNF4G PRDM1 NR2F1 IRF7 SP1
